Source: Rummagene, which extracts columns of genes from supplementary tables. Genes are given as human symbols even where the study used another organism, and not in the table's order.

Genes (6): IARS1, KRT9, PLEC, EPRS1, KRT2, DHX9
Column: mmc1.pdf-1-Unnamed_1

Genes (6): SMC2, NUCLEOLIN, KRT5, TJP2, PC, UPF1
Column: mmc1.pdf-5-CKAP5

Genes (8): KRT14, XPO5, FLG, VIM, DIS3, BSCL2, ACLY, RPS4X
Column: mmc1.pdf-6-Unnamed_1

Genes (5): DHX16, STRAP, RPS3, EEF2, RHOG
Column: mmc1.pdf-7-POLD1

Genes (6): ATP2A2, DIO2, AP3B1, UACA, FUT1, GAPDH
Column: mmc1.pdf-11-ITGB1

Genes (5): EPHA2, ECI2, EIF3I, C7, DHX8
Column: mmc1.pdf-17-Unnamed_1

Genes (5): PRPF8, USP10, EEF1A1, XRN2, PCBP1
Column: mmc1.pdf-20-Unnamed_1

Genes (5): RPLP0, SVIL, KRT4, SF3B3, MAP4
Column: mmc1.pdf-22-Unnamed_1

Genes (6): S100A1, FNDC3A, LYZ, ANLN, UBC, SEC61A1
Column: mmc1.pdf-29-Unnamed_1

Genes (5): GOLGA4, SMTN, KRT71, UBAP2, TSR1
Column: mmc1.pdf-33-ELP1

Genes (5): CLIP2, PRNP, LARP4, MYH1, PIP
Column: mmc1.pdf-35-Unnamed_1

Genes (5): FLG2, PYCR2, U2AF1, KRT17, DIS3L
Column: mmc1.pdf-36-Unnamed_1

Genes (5): ABCF1, QPCTL, ADD1, KRT78, ASCC3
Column: mmc1.pdf-40-Unnamed_1

Paper: PMC12059597
